Source: Rummagene, which extracts columns of genes from supplementary tables. Genes are given as human symbols even where the study used another organism, and not in the table's order.

Genes (10): CHAC1, PPP1R15A, DNAJB5, HSPA5, DDIT3, XBP1, HERPUD1, TRIB3, DNAJB1, WIPI1
Column: v1.xml-Table_1-Response_to_unfolded_protein

Genes (16): JDP2, STOX1, BRF2, ZNF419, KDM7A, MKX, RUNX2, KCTD14, NFIL3, TSC22D3, BMAL1, CBX4, NCOA7, ZNF682, CEBPB, ZFP69B
Column: v1.xml-Table_1-Transcription

Genes (14): ALDH2, VLDLR, ASB1, SLC3A2, WARS1, DPYSL2, GPT2, MTHFD2, MOCS3, ADORA2B, ALOXE3, PCK2, SLC7A11, GFPT1
Column: v1.xml-Table_1-Metabolism

Genes (12): MKNK2, TXNL4B, RGMB, GDF15, CDCP1, DDIT4, TIPIN, TXNRD1, GADD45A, RND3, SESN2, EVI2A
Column: v1.xml-Table_1-Oxidative_stress

Genes (5): DDIT4, BBC3, SESN2, DDIT3, GADD45A
Column: v1.xml-Table_2-Treatment

Paper: PMC4394025
